Paper: PMC8519482
Gene lists read by software from the paper's tables and supplementary files (Rummagene). Names were converted to human gene symbols, whatever the organism studied; row order is not kept.

Column: pone.0258427.s006.xlsx-DEG_Irie_down-symbol
Caption: S3 Fig in S1 File, differentially expressed genes, and GO terms are presented in **S3 Data**  List of differentially expressed genes between Mall and Irie data set.(XLSX)  Click here for additional data file
Genes (101): WNK3, H3C7, DLGAP1, PRDM1, NREP, TNRC6B, MYL6B, GPR171, POMK, F8A3, H2AC8, H3C11, C13orf42, ZHX2, FOXP1, TENM3, TACR1, REST, WDR72, FOXP2, PUS7, RGPD1, ATG10, ACTG2, ZFHX2, H4C2, INO80D, MDM4, RGPD2, GABRP, PLS3, CBX5, IRS4, H2AC13, ASXL2, SPDYE2, PTBP3, H2AC11, ERC1, TAC3, H3C12, CEMP1, PIK3R1, H2AC14, H1-4, H1-5, LCOR, H2BC17, SEMA3E, ARSJ, CIMIP2A, COL10A1, ANKRD45, PCM1, POTEI, H2AC20, CD37, EP300, ZNF681, KLF12, H1-3, DNAH11, H2BC4, ETV1, EIF3CL, POU5F1B, AFF2, ANKRD18A, PRR11, H4C8, H2BC14, H3C2, TRPA1, SAG, H2AC21, H2AC16, NALCN, PPP1R9A, POGZ, SPTAN1, NKX6-2, ANK2, NNAT, CA8, DCBLD2, RASSF9, SLC5A2, SHBG, H4C5, H3C6, H2AC17, ZNF236, TULP4, DMD, FSCN3, ZNF724, DST, H2BC7, RPS10-NUDT3, POU2F1, NFIB

Column: pone.0258427.s006.xlsx-DEG_Irie_up-geneID
Genes (631): ELFN2, PTH1R, CYGB, CPED1, C1R, EEF1A2, PITX1, ANGPTL6, SLC6A19, AMIGO2, CDC42EP5, CD44, LIPG, CTSF, KAZALD1, SLC9A5, HES1, ZNF77, FOXP4, FMR1, SCO2, HAND1, F2RL2, ZNF503, ST6GALNAC4, P3H3, DUSP1, IGFBP4, LDLRAD4, JUNB, SOCS3, WNT11, PDIA5, LAYN, LAMA1, PDK4, KLF2, PRDM6, HOXC8, FMO1, ELSPBP1, HSF4, ARC, COL13A1, ATF3, ARHGEF25, PLEKHN1, FREM1, AGT, GABRG3, ZCCHC24, LAMC3, LGALS3BP, RGS4, CD82, TNFRSF6B, SECTM1, ADGRE2, PDE7B, ACAN, ZNF37A, CBX8, RASA4, DUSP2, AADAC, PARVB, ADARB2, CYSLTR2, BTG2, CAV2, GARIN5A, ZFPM1, VASN, IL1R1, VEGFC, IGFBP6, HAS1, PCOLCE, LOXL2, PANX2, INKA1, GALNT14, CMKLR1, ADORA2A, LUM, CEBPD, SLC1A1, PCDHB5, IL7R, S100A6, RELN, SSPN, TENT5A, CCN1, CLEC12A, IQSEC3, PALM, ETV2, ZFP36L1, PLAT, COL14A1, CDKN1C, IER5L, LAMB3, SYNPO, FIBIN, ZEB2, MMP10, KRT79, BCL2L2-PABPN1, CPA4, CNTN5, CPZ, FAM163B, TMEM63C, ADAMTSL2, FN1, RSPO3, SERF1A, IMPDH1, HOXD13, AJM1, ARID5A, GNRH2, HOXA13, ZIC5, EPAS1, INHBA, LOXL3, SRRM3, FABP1, EMC10, HAGHL, H4C14, JDP2, SQOR, S1PR5, NKX3-1, EGR4, PDGFA, TSC22D3, NTRK2, HOXD11, PGGHG, KCNG1, SPON2, TLE6, BDKRB1, DPP4, PID1, SLC40A1, PDZRN4, COL5A2, STC1, FOXC1, PELI2, FKBP7, AMN, KCNF1, CALB2, MRC2, C6orf141, SMARCD3, LRFN1, SLA, EGFL6, FDCSP, PCK1, TRIM4, SLC17A9, FLNC, MAPRE3, IFITM10, ETS2, SEMA6B, NPTX2, CSF1, TMEM59L, MAFK, ZFP36, LIF, APOA2, TCIM, GADD45A, TLE2, MMP1, HSD17B2, GEM, HOXC4, C11orf96, COL6A3, TSC22D4, CACNA1H, CGA, FOXD1, ADGRA2, IL2RB, SMIM38, IHH, NKX2-5, SDF4, TLR4, HAND2, TOGARAM2, OSR1, PTGS1, RGS16, DUOXA2, IGFBP5, HOXB4, AFP, ZNF597, SGMS2, ZIC2, SIK1, SNAI2, TGFBI, EPS8, RANBP3L, EMILIN1, AREG, PTGFR, PRRX1, SNCAIP, ITGA11, NPY, REN, RGS11, KDR, GRIP2, HES4, DIRAS1, SHISAL1, ADAP1, GAREM2, GLP2R, ABCA2, CAT, CCKBR, NETO1, FST, UAP1L1, SRPX, DUOX2, COL18A1, LIX1, ADAM28, COL3A1, PLAGL1, MFAP4, NGFR, LMNA, HOXC6, COL11A2, STC2, HNF1B, GPR78, KLF9, NR4A1, REEP6, FMC1-LUC7L2, BMP2, ARMCX5-GPRASP2, PTGES, HOPX, C4B, SSTR1, PRG2, GCGR, TRABD2B, FGB, TFPI2, MGP, ICAM5, CXCL8, HTRA3, MASP1, DMRTC1B, RTL1, MAF, CTSB, ACADS, FOXC2, APOB, SLC12A7, COL6A2, LRP3, CEBPB, KLHDC8B, COL6A1, ADGRB2, TSPO, ANO1, DACT1, ARRDC4, MPG, PROK1, NPTXR, F10, MMP23B, TSLP, UBASH3B, DRD2, DPEP1, DES, PKNOX2, COL21A1, RAB3IL1, RGL1, ASPG, ACAP3, LRFN5, IGFBP3, HOXB13, RASA3, MYH14, COL1A2, NR2F2, TM4SF1, MATN1, UBA7, PPP2R5B, CDH10, IL1A, MAT1A, BDKRB2, PITX2, UNC5B, RAPGEF3, HSPA1B, FZD2, F3, LRRC4B, COLEC10, ACKR3, BIRC3, P2RY1, CDH6, SPOCD1, EGFL7, OCA2, KCNQ2, COL15A1, CYRIA, RHOBTB1, CCR7, MAPK15, HMGCS2, ASGR1, RASAL1, HAVCR1, TGFB1, NR2F1, ST8SIA1, TNFAIP3, TGM2, KCNIP3, CDKN1A, FKBP8, DUOXA1, IL11, CRABP2, GDF6, FAM43A, HRH1, SFXN3, OPRL1, PENK, MXRA8, HSPB7, SAMD4A, SAMD14, CREB3L3, TBX2, COL5A1, RARG, GIPR, SLC22A3, BST2, CHCHD10, COLEC11, PHLDA1, HGF, EDIL3, FOXF2, RGS1, SLC39A2, ADORA1, JUN, PGF, DCN, GREM2, GADD45B, TMEM176B, SYT4, MGARP, ZNF560, CGB8, ALOX15, HOXB8, SLC22A17, MLC1, NHERF2, APOA1, SIX5, ACE2, GPBAR1, NOG, SLCO2B1, MPPED2, TMEM151A, ODAM, LRRC4C, TICAM2, ZNF469, CCDC68, ADAMTS20, RAB3C, HOMER3, MOB3C, UGT2B11, RBP4, FGF7, TRPC4, CRB2, GFPT2, SH3TC1, BRSK1, HCAR2, FOS, ADAMTS15, FLI1, RIN1, CCDC184, SPARC, ITGA1, ALDH1A1, NKD2, HOXD10, SULT1C4, P4HA2, IGDCC4, PPP1R9B, TBX20, ANXA1, DKK1, GRIA3, COL16A1, ZNF736, ABO, HTRA1, S100A14, CCN4, PLK3, TTR, FOXA2, JOSD2, C1QTNF1, POSTN, SOHLH2, TNFRSF1B, ASPHD1, PCDHB15, HOXA11, G0S2, PAMR1, ARFGAP1, EFHD2, SOX2, HNF4A, ACTA2, PRKD1, VGF, RASL11A, SERPINF2, NDNF, NR4A3, TSHZ1, CD24, TGFBR3, PTPRN, NID2, RIPOR2, RNF152, CDH11, DIO3, PTGS2, CCL2, CSRNP1, HOXB6, IGDCC3, INMT, OAF, CNTFR, PLXNA4, LOX, CD68, C1orf21, GBP4, THBS1, ABCA8, GPRC5C, HRC, SPHK1, ZNF354C, KLF15, STXBP6, ZBTB12, CYP27A1, SERPINE1, ARSI, LURAP1L, CPA1, PTGR3, NPY5R, DUSP9, DNASE1L1, SORCS2, ADAM18, GLB1L3, AP1S1, SHANK1, HOXD9, NPAS2, METRNL, ARHGDIB, ESPN, CXCL2, HABP2, HOXB3, DAPK3, PDLIM2, CIMAP1B, TMEM132C, TUBB8, DRD4, TNFRSF11B, FZD7, MUC12, NPIPA2, HOXB9, IFI30, NPTX1, FMOD, SOWAHB, PDE4A, CLEC11A, ITGA8, CNTN4, GATA6, F7, HPSE2, DLK1, DUSP6, RIMBP2, APOA4, HOXB2, TWIST1, FLT1, VEGFA, ZNF467, VCAM1, SMIM3, PRAC1, NID1, ABCF2-H2BK1, MAPK8IP3, HELZ2, PPFIA4, ANGPTL2, TLE5, GBP2, SLC22A7, GNG11, TMEM176A, SCARF2, CCL20, NPR1, PDLIM3, CPNE7, SPOCK1, CXCL10, FZD8, CCDC78, PLA2G4A, VTN, TREM1, RCAN1, IL18R1, IGF2, PEAR1, KCNK3, APOL2, LRRN4, GBGT1, PARM1, BIRC7, NRTN, VSIR, ISL1, CDH13, MRGPRF, TNFRSF10B, FKBP10, ENTREP2, FAM114A1, MAOA, CHI3L1, GDF15, FOSB, ADAM12, TXNIP, DBH, PLAU, IL1B, TBX3, TCF21, MMP9, TFF1, CILP2, SYNC, SBSN, COL1A1, RRAGD, MYG1, CDKN2B, MMP28, SUCNR1, PDGFRA, AXL, PYCR1

Column: pone.0258427.s006.xlsx-DEG_Irie_up-symbol
Genes (633): LRFN5, IFITM10, ZEB2, TCIM, LURAP1L, CDH6, CDKN1A, SERF1A, TFF1, SULT1C4, GLB1L3, LRRC4C, SNCAIP, S100A14, MAPRE3, LAMB3, PRDM6, RHOBTB1, SGMS2, NR4A3, FIBIN, JDP2, TSC22D3, F7, RNF152, FGB, HOPX, MYG1, IGFBP4, MMP28, ANO1, RIMBP2, HOXC8, F3, PAMR1, HAGHL, IL2RB, APOA1, CDKN1C, LRRC4B, GPBAR1, SLC39A2, KCNK3, MGP, ELSPBP1, EPAS1, ADAM12, WNT11, NRTN, MAPK8IP3, CSRNP1, GDF6, GABRG3, HTRA3, ARFGAP1, ACADS, ZCCHC24, CXCL2, ACE2, DUOX2, IL18R1, ZNF77, SEMA6B, TXNIP, KLF15, LOX, SLC9A5, RANBP3L, PGF, CLEC12A, PRKD1, DCN, AXL, MAF, HOXB2, EFHD2, TMEM176A, DMRTC1B, ADORA1, STXBP6, C6orf141, P4HA2, THBS1, HES4, PLAGL1, DACT1, TSC22D4, SLC40A1, IL1B, SRPX, PDE4A, FKBP8, TFPI2, C1R, SMARCD3, ADAMTS20, FOXP4, MAOA, LRFN1, APOL2, NR2F1, LIPG, JOSD2, DIO3, TWIST1, RGS11, GBP4, SOWAHB, PRRX1, NKX2-5, RTL1, HOXC6, HNF4A, S1PR5, GRIA3, VEGFA, C4B, VGF, CCL20, CD24, HABP2, FMO1, GAREM2, NKD2, OSR1, DUSP1, CNTN4, CLEC11A, MMP10, METRNL, SSTR1, SPOCK1, NKX3-1, HOMER3, COL16A1, CDH13, COL18A1, CAT, EGFL7, FN1, ALDH1A1, SYNC, LIF, UAP1L1, ZNF503, GPRC5C, TSHZ1, CDC42EP5, CCL2, HPSE2, EGFL6, MYH14, PCK1, HNF1B, IGDCC3, NR2F2, FABP1, RASAL1, FMC1-LUC7L2, HAND2, ACKR3, CCDC184, MASP1, DUSP2, ACAP3, ZFP36L1, MGARP, CRABP2, ZBTB12, OAF, ISL1, FKBP7, EPS8, COL1A2, EMILIN1, BTG2, PRG2, HOXD9, ODAM, RELN, ASPHD1, KCNQ2, CREB3L3, SH3TC1, BCL2L2-PABPN1, NID1, MOB3C, UNC5B, TICAM2, CXCL10, GREM2, ANGPTL2, ZNF467, TSLP, ARC, FMR1, SNAI2, DRD4, CHI3L1, CDKN2B, CD68, TLE5, INMT, MRGPRF, HES1, AREG, PTGS2, PTGFR, TENT5A, IL1R1, SUCNR1, AMIGO2, CRB2, VASN, PLEKHN1, BRSK1, AJM1, IL11, TGFBI, HMGCS2, MAPK15, FREM1, KLHDC8B, NOG, SPARC, ADGRA2, ZNF354C, DUSP9, BIRC3, C11orf96, PID1, HCAR2, SDF4, MMP9, REEP6, TMEM151A, SYT4, KRT79, TTR, TCF21, CDH10, KCNF1, F2RL2, LAMA1, GIPR, DUSP6, CYGB, HSPB7, RGS1, RBP4, ICAM5, CD44, G0S2, H4C14, EMC10, PDLIM2, FZD8, ITGA11, SCO2, JUNB, ST8SIA1, ZNF469, FLI1, LAYN, RAB3C, LOXL3, C1QTNF1, MMP1, LAMC3, PANX2, ST6GALNAC4, TRIM4, MMP23B, GADD45A, HSD17B2, FMOD, HOXB13, KLF9, MLC1, SHISAL1, INHBA, GFPT2, PLA2G4A, FOSB, TLR4, NTRK2, ADORA2A, LMNA, PTGES, TNFRSF10B, P3H3, CCDC78, IGFBP3, FST, NGFR, GARIN5A, FLNC, SOD2, COL6A2, KAZALD1, FAM43A, FZD2, TNFRSF11B, POLR2J2, PCDHB15, PDGFA, TNFRSF6B, RAB3IL1, CNTFR, HOXA11, OCA2, CTSB, HAS1, COL6A3, IL7R, TOGARAM2, EGR4, KCNIP3, GNG11, DAPK3, CALB2, PKNOX2, CHCHD10, PDK4, HTRA1, CILP2, HAND1, S100A6, GATA6, NPTXR, GEM, ADAP1, TSPO, CAV2, ITGA8, FOXC2, SHANK1, PARVB, ZNF736, PTGS1, LIX1, FOXC1, BDKRB2, STC1, NPY, FOXA2, NPIPA2, CD82, PTPRN, PDLIM3, AGT, COL1A1, MAFK, SLC22A7, TLE2, STC2, CYRIA, PHLDA1, ETS2, PPP2R5B, IHH, COL3A1, OPRL1, HOXB8, ARHGDIB, COL15A1, SFXN3, PARM1, PLXNA4, MATN1, CEBPD, ELFN2, HELZ2, CMKLR1, TBX2, ZNF37A, HOXB6, CPA1, RRAGD, CGB8, GPR78, GLP2R, ACTA2, COL5A2, ABCA8, ZNF597, GADD45B, PENK, GRIP2, IL1A, SYNPO, DLK1, NDNF, ZNF560, HOXC4, PCDHB5, RIN1, PYCR1, ST6GALNAC6, HOXD10, ETV2, HAVCR1, ATF3, GNRH2, SSPN, DUOXA1, IFI30, GALNT14, MPG, SPHK1, LUM, IMPDH1, FOXF2, CSF1, SRRM3, RGS16, SQOR, HOXD11, ESPN, SOCS3, DUOXA2, HGF, ADAM18, COL13A1, NPAS2, RAPGEF3, NPTX1, CIMAP1B, CTSF, CYSLTR2, PDGFRA, ARMCX5-GPRASP2, JUN, PPFIA4, ARID5A, AP1S1, COLEC10, CNTN5, TM4SF1, SAMD4A, ARHGEF25, DPP4, ZIC5, ABCF2-H2BK1, CYP27A1, COL21A1, PALM, SORCS2, MPPED2, POSTN, FKBP10, PCOLCE, SLCO2B1, RIPOR2, F10, NID2, REN, ABO, HRH1, EDIL3, ITGA1, RASA4, FGF7, COL14A1, TMEM63C, HSPA1B, PDZRN4, GCGR, SIK1, TRABD2B, SBSN, ARRDC4, HSF4, TGM2, DPEP1, RASL11A, VTN, PLK3, SLA, PDE7B, IGF2, APOA2, UGT2B11, SMIM3, IER5L, MFAP4, SECTM1, TMEM176B, PLAU, KCNG1, UBA7, FZD7, TBX20, ENTREP2, DIRAS1, SCARF2, NR4A1, PITX1, PDIA5, FAM114A1, LRP3, DES, CPZ, ABCA2, SLC6A19, EEF1A2, PITX2, HRC, GBGT1, TUBB8, SLC1A1, PGGHG, CCR7, UBASH3B, BIRC7, APOB, LOXL2, COL11A2, APOA4, ASPG, CCN1, AFP, SLC22A17, TLE6, VSIR, TNFRSF1B, SMIM38, MUC12, DBH, COL6A1, DRD2, SLC22A3, CPNE7, NETO1, IGFBP6, ZFPM1, SOX2, IGDCC4, CBX8, PPP1R9B, RSPO3, P2RY1, COL5A1, PELI2, SIX5, ACAN, CEBPB, CCDC68, MXRA8, SLC12A7, IQSEC3, AADAC, FOS, PTH1R, SPOCD1, GDF15, ADARB2, PROK1, TGFBR3, LDLRAD4, BMP2, FAM163B, TGFB1, HOXB9, KLF2, TREM1, DNASE1L1, SAMD14, BDKRB1, SOHLH2, COLEC11, NHERF2, ADGRB2, SPON2, NPTX2, BST2, CCN4, IGFBP5, SERPINF2, FDCSP, PLAT, MAT1A, ANGPTL6, ADAMTSL2, HOXB3, ZFP36, RGS4, LGALS3BP, ZIC2, ASGR1, CDH11, HOXB4, GBP2, TBX3, FOXD1, VEGFC, RGL1, CPA4, TRPC4, ADAM28, ADAMTS15, ALOX15, TNFAIP3, AMN, RASA3, C1orf21, SLC17A9, INS-IGF2, HOXD13, SERPINE1, ARSI, PEAR1, TMEM132C, INKA1, RARG, KDR, RCAN1, LRRN4, CPED1, MRC2, CACNA1H, HOXA13, PRAC1, PTGR3, NPY5R, CXCL8, ANXA1, VCAM1, TMEM59L, CGA, CCKBR, ADGRE2, FLT1

Column: pone.0258427.s005.xlsx-DEG_iPSCs-symbol
Caption: to WT cells (Fig 4B). The list of differentially expressed genes is presented in **S2 Data**  List of differentially expressed genes between WT and KO iPSCs.(XLSX)  Click here for additional data file
Genes (6): TGIF2-RAB5IF, SHISA2, PLA2G4B, LRRC61, MMP23B, DND1

Column: pone.0258427.s005.xlsx-DEG_PGCLCs-geneID; pone.0258427.s005.xlsx-DEG_PGCLCs-symbol
Genes (19): NANOS3, TRPC6, TCL1A, GPX2, PCSK1N, CCNO, PKP3, LRRC61, GMPR, TMEM144, GABRA3, PRDM1, DND1, SHISA3, IGSF1, TBXT, TUBB4A, TRPC5, NRIP3

Column: pone.0258427.s004.xlsx-Z-Scored-Gene_names
Caption: protein binding, cell-extracellular matrix interactions, and anatomical structure morphogenesis (Fig 2B and 2C and **S1 Data**)  Clusters of differentially expressed proteins detected in mass spectrometric analysis.(XLSX)  Click here for additional data file
Genes (406): HMOX1, SIRAL1, INTS5, ANXA6, SERPINH1, CKB, RAB13, PPOX, TLN2, EIF2AK4, PXN, HIP1R, ZNF483, NAV1, BCL9L, GORAB, INA, KNDC1, OGT, ACTN4, WIZ, IFT52, PGAM5, SLC25A15, EHD2, SCLY, LMCD1, OSBPL1A, DLD, CAT, ZMYND8, PAK2, GATM, TSPYL5, JARID2, ORC2, SLC7A5, IPO4, LMAN1, ACTN3, FAIM, CA8, NT5DC3, ARHGAP8, AKR1C3, CFAP298, NEFL, SPTBN2, NUMBL, PREB, KIF5C, EZR, RIC1, UFC1, ADAR, TKT, PPIC, RPIA, PSMD12, MYO1E, TTC39C, EPPK1, MAN2B1, FARP1, TRIM36, DSP, FHL2, WARS2, SYNE2, VCP, ECT2, FOXK1, RRAS, PKP2, HERC2, MAP2K6, PCDHA4, TBC1D4, RNPEP, APP, EPHX2, SKIC3, PDSS2, ALDH1B1, MACF1, CSNK2A2, APOE, PYCR1, PRDX2, FBP1, AMDHD2, PPFIBP1, MAT2B, ACADM, ACO1, MOGS, TP53BP1, SPAG5, PGM2L1, PMPCB, TPM1, FAR1, GPD2, ANGEL2, PLBD2, SUPT7L, UBAC1, RPL22L1, HTATIP2, ARHGEF40, RPS4Y1, VPS39, CALD1, MTMR6, CCNB1, RIOX2, NAMPT, WDHD1, PDS5B, ALPL, PROCR, HSD17B12, YAP1, ECPAS, GSTM4, NRK, NQO2, GET3, ALDH16A1, ARHGEF2, VARS1, SPTAN1, VSNL1, BICD1, PHGDH, HMGB2, SYNCRIP, MDH2, RCC2, CALU, SACK1F, HERC5, LIPA, PXDN, RAE1, NEK9, PCLAF, POLR3G, TUBB6, SLC25A3, PI4KA, BID, CA2, KCTD14, PHPT1, ALDH6A1, CAD, RBP1, ACOT9, NOVA2, GBE1, PLEKHA7, VCL, SHTN1, CD2AP, RNF213, CNP, UTF1, ACTG1, NUF2, GGH, H3-3A, LANCL2, DIS3, GSDMD, FOXO4, MME, PARVB, KAT8, NASP, SCRN1, CLIC4, LMNB2, SOD2, COMT, EIF5, IDI1, ZFAND5, IKBIP, MDN1, USP24, FBXL15, PLCD1, PIP4K2A, COX20, VAT1L, RPL4, AGAP3, DDX3Y, CMAS, PCCA, NGFR, UQCR10, ITGA6, DPYSL2, SRC, ABHD17B, ERVH48-1, AFF4, OAT, ADSS2, TBXT, PRKCA, HSPA5, BRPF3, MACROH2A1, USP7, ERCC6L, RNH1, PBXIP1, DCLK1, CLK3, GNE, KLHL25, TAGLN2, PGM1, CAPN7, CRABP1, BAZ1A, DOCK7, FHIP2B, SPTBN1, HADH, LAS1L, SSR2, LYPLA2, S100A10, PTGR2, ANXA1, RBM47, CUL4A, SALL3, SELENBP1, CHERP, OSTF1, SPR, XPNPEP1, ANXA3, CLASP1, UAP1L1, DOCK1, MVD, PIGA, ACO2, ACTR3, TRIM71, CACYBP, ACTN1, LRBA, PRKAR2B, TJP2, GLS, DNPH1, CHD7, RABGAP1, CAVIN1, KCTD15, CYFIP2, FLNC, TAGLN, RANGAP1, BCAT1, PDIA4, PSMB2, CDK18, DDAH1, IMPDH1, SEC22B, FLNA, PRKAR1B, VGF, MACROH2A2, CORO1A, CBX5, IAH1, PLXNB2, TUBB3, KCTD12, EPS8L2, PKM, DPYSL3, TSG101, MAT2A, DUSP12, TPM3, DNAJC11, PAFAH1B3, GPC4, EMD, PNPO, NIN, POFUT2, PRODH, LAP3, SRPK2, FAT1, IRF6, UGT8, BEND3, SH3BP1, ASMTL, FLNB, FYCO1, CRLF1, HPF1, PMPCA, FSCN1, MT1X, BTAF1, CNN1, ARMC9, TARDBP, ATP2B1, SPATS2, HK2, TRAF4, LGALS1, PRKCQ, EHD3, ARRB1, MFGE8, KIFAP3, CRABP2, ACAT2, ITPK1, GFPT1, PYGM, UPP1, CPT1A, CRYZ, TUBB2B, CRYBB1, AGO2, MLKL, PLCB3, NTS, NEFM, MRC2, ASS1, FERMT2, GTF2B, NKX1-2, RDX, AKT1, FBXL12, PLBD1, NIBAN1, AKAP9, HDGF, APLP2, RASAL2, ZNF850, CBR1, TRIM25, RABEP2, NAPRT, PSMD11, DST, MSI1, PUS7, RANBP1, TFB1M, EPB41L3, LAMC1, MAP7D1, MDC1, QTRT1, PATZ1, IGSF1, CDK6, SRGAP2, RBM3, KRT18, TPM2, APPL2, PIPOX, ORC4, ANP32A, PRR36, ATP11A, AASS, SMARCA4, DDX1, HELLS, OPLAH, AMER1, SMARCC1, NAGK, MYL9, ERO1A, PRDX1, MOV10, ACTL6A, RO60, GMDS, ALDOA
